Paper: PMC7058021
Gene lists read by software from the paper's tables and supplementary files (Rummagene). Names were converted to human gene symbols, whatever the organism studied; row order is not kept.

Column: 41598_2020_60998_MOESM1_ESM.pdf-9-EGF; 41598_2020_60998_MOESM1_ESM.pdf-9-EGF_1
Caption: regions of 298 individuals whose ages ranged from 0 to 98 years (Supplementary Table **S1**)  Supplementary Information
Genes (5): MAPK1 EGFR SOS1 MAP2K1 GRB2

Column: 41598_2020_60998_MOESM1_ESM.pdf-10-Unnamed_3; 41598_2020_60998_MOESM1_ESM.pdf-10-Unnamed_22
Caption: regions of 298 individuals whose ages ranged from 0 to 98 years (Supplementary Table **S1**)  Supplementary Information
Genes (5): MYD88 TRAF6 TNFRSF1A IKBKG FADD

Column: 41598_2020_60998_MOESM1_ESM.pdf-10-Unnamed_6; 41598_2020_60998_MOESM1_ESM.pdf-10-Unnamed_25
Caption: regions of 298 individuals whose ages ranged from 0 to 98 years (Supplementary Table **S1**)  Supplementary Information
Genes (6): IL12A TNFRSF14 MAPK8 FAS TRAF3 JUN
